Paper: PMC6479194
Source: Rummagene, which extracts columns of genes from supplementary tables. Genes are given as human symbols even where the study used another organism, and not in the table's order.

Column: EC-19-0010.nxml--Gene
Caption: 26, 27. The in silico functional validation of the detected RSVs is shown in **Table 3**  In silico validation of the discovered RSVsCHD7FGFR1GNRHRGnRHRKISS1RPROKR2TACR3ANOS1KLPOLR3ADMXL2PNPLA6POLR3BRNF216SPRY4SOX2SEMA3A
Genes (16): CHD7 ANOS1 RNF216 SEMA3A DMXL2 PROKR2 SOX2 KISS1R POLR3A POLR3B FGFR1 TACR3 GNRHR PNPLA6 KL SPRY4
